Gene lists read by software from the paper's tables and supplementary files (Rummagene). Names were converted to human gene symbols, whatever the organism studied; row order is not kept.

Genes (5): BRAF, FGFR1, H3-3A, IDH1, TERT
Column: CAS-110-828-s009.xlsx-Sheet1-Unnamed_3
Caption: through multiplex PCR analysis (Data S1 [Ion Torrent sequencing of multiplex PCR amplicons], Tables **[Link]**)  Click here for additional data file

Genes (85): ABCC9, ACVR1, AHNAK2, ARID1A, ATRX, BCOR, BCORL1, BRAF, CBFA2T2, CBL, CDH18, CHD7, CHEK2, CIC, CREBBP, CTDNEP1, CTNNB1, DDX3X, DICER1, EGFR, FGFR1, FGFR2, FGFR3, FUBP1, GABRA6, GIMAP8, GLI2, H3-3A, H3C2, H3C3, HRAS, IDH1, IDH2, JMJD1C, KDM6A, KEL, KIT, KMT2C, KMT2D, KRAS, LDB1, LRP1B, LZTR1, MSH6, MTOR, MUC17, NF1, NLRP5, NOTCH1, NRAS, PCLO, PIK3C2B, PIK3C2G, PIK3CA, PIK3R1, POLE, PPM1D, PTCH1, PTEN, PTPN11, PTPRB, RB1, RBM12B, RRAS2, RYR2, SEMA3C, SETD2, SMARCA4, SMARCB1, SMO, SPTA1, SPTB, SUFU, TCF4, TCHH, TERT, TNXB, TP53, TSC1, TSC2, TTLL4, USP28, VHL, ZBTB20, ZMYM3
Column: CAS-110-828-s008.xlsx-Sheet1-Unnamed_5
Caption: through multiplex PCR analysis (Data S1 [Ion Torrent sequencing of multiplex PCR amplicons], Tables **[Link]**)  Click here for additional data file

Paper: PMC6361572
